Source: Rummagene, which extracts columns of genes from supplementary tables. Genes are given as human symbols even where the study used another organism, and not in the table's order.

Genes (14): FUT4 SELPLG NCAM1 CD4 KRT7 TIA1 ALK BCL2 PTPRC PMEL SPN CD68 MME PAX5
Column: v1.xml-Table_1-Biomarker

Paper: PMC2830810
